Paper: PMC11029967
Gene lists read by software from the paper's tables and supplementary files (Rummagene). Names were converted to human gene symbols, whatever the organism studied; row order is not kept.

Column: medi-103-e37813-s010.xlsx-miR-296-5p-71_common_elements_in_TargetScan8_0_and_miRDB
Genes (71): AAK1, ACTR1A, ADAMTS10, AMMECR1L, ARRB1, ATG2B, BAHD1, BMERB1, CADM3, CBX6, CCAR2, CMTM4, CPLX3, CTIF, DBN1, DDR1, DIRAS1, DYNLL2, DYRK1B, ECHDC1, ELMO2, EPN1, FAM53B, FGFR1, GAB2, GMPR, GPC2, HIPK1, HMGA1, IPO11, ISCA2, KAZALD1, KCTD15, KMT2B, LDLRAP1, LRFN1, LYPLA2, MACF1, NFIC, NSD1, NUAK2, NUMBL, NYNRIN, ONECUT2, PHC2, PPFIA3, PPP2R5B, RAB37, RAD51D, RNF44, RSF1, RTN2, SEMA4F, SLC30A3, SMG7, SOX12, SPNS2, SRF, TAOK3, TEAD3, TMEM135, TMEM158, UBE2J1, USF1, VKORC1L1, WNT9B, ZBTB7A, ZBTB7B, ZC3H10, ZC3H7B, ZCCHC3

Column: medi-103-e37813-s010.xlsx-miR-370-720_common_elements_in_TargetScan_8_0_and_miRDB
Genes (719): AAGAB, AAK1, ABCG4, ABCG8, ABLIM2, ACAA2, ACSBG2, ADAM19, ADAM9, ADAMTS5, ADAT2, ADCY6, AFF1, AJAP1, AKAP10, AKAP13, AKR1B1, AKT3, ALAD, AMFR, AMIGO2, ANAPC16, ANK3, ANKRD17, ANKRD54, AP1AR, AP3M1, AP4E1, AP5Z1, APOL3, AQP4, AR, ARCN1, ARF3, ARHGEF12, ARHGEF37, ARHGEF7, ARID3B, ARK2N, ARMC7, ARNT, ARNT2, ARPP19, ARSD, ARSI, ASCC1, ASIC4, ATAT1, ATL3, ATOH8, ATP11A, ATP1A2, ATP7B, ATP8B4, ATP9A, ATPAF2, ATRN, ATXN1, ATXN7L3, AURKA, AZIN1, B4GALT5, BAALC, BACH2, BAG1, BAG4, BAHD1, BAP1, BAZ1B, BAZ2A, BBS12, BBX, BCL2L11, BEX2, BFAR, BICD2, BMF, BNC2, BPIFB4, BRF1, BSDC1, BSPH1, C10orf88, C11orf16, C17orf107, C17orf58, C1QTNF8, C2, C3orf62, C8orf33, CA12, CAB39, CACNA2D1, CACNB3, CACNG8, CAMK1D, CANX, CASK, CASKIN1, CASQ2, CBX7, CCDC141, CCDC170, CCDC25, CCDC85C, CCL21, CCNE2, CCNJ, CD200, CD40, CD84, CD9, CDC25B, CDC42EP4, CDH13, CDH8, CDHR1, CDV3, CENPO, CEP112, CES3, CFAP263, CHD2, CHP2, CHST11, CHST15, CHST3, CIT, CLASP2, CLIC6, CLVS2, CMTM3, CMTR1, CNNM4, CNPY1, CNTN5, CNTNAP1, CNTNAP2, COL26A1, COL4A3, COL5A1, COMMD7, COPS4, COX16, CPD, CRB3, CREB3L2, CRISPLD2, CRLF1, CRTAC1, CRY2, CRYAA, CSRNP3, CST2, CXADR, CYB561D1, CYB5B, CYB5R5, CYP2U1, CYTIP, DAAM1, DBX2, DCAF10, DCBLD1, DCDC2, DCK, DCLRE1B, DDHD1, DDIT4L, DDX3X, DEFB118, DENND5A, DERL2, DGKZ, DHX33, DHX35, DIRAS1, DLD, DNAJB1, DNMT3B, DOCK4, DOK4, DRD5, DSTYK, DUSP3, ECE1, EEF2K, EEIG1, EFNA5, EFNB3, EGLN3, EID1, EIF2B1, EIF4E, ELFN2, ELP5, EML1, ENOSF1, EP400, EPHA10, EPHA5, EPHX2, ERVFRD-1, ERVV-2, ESRP1, ESYT2, EXOC7, EYA3, F2RL2, FAM149B1, FAM168B, FAM180A, FAM193A, FAM219B, FAM3A, FAM3B, FAM43B, FARP2, FBLN5, FBRS, FBXO28, FBXO32, FBXO40, FCGR3A, FCGR3B, FCRL2, FDFT1, FGF11, FGF14, FGF7, FHIP2B, FHL1, FNDC7, FOSL2, FOXN3, FOXO1, FOXO4, FOXRED2, FRAS1, FRK, FRMD4B, FTCD, FYCO1, G6PC2, GABBR2, GARRE1, GBX2, GHDC, GLYATL1, GLYCTK, GNG2, GOSR1, GPATCH2L, GPD1, GPR174, GPR62, GPRASP3, GRAMD1B, GRB10, GREM2, GRIK3, GRIP1, GRPEL2, GSS, HAPSTR1, HDAC4, HDX, HECTD4, HEG1, HEMK1, HERPUD1, HIF1AN, HIP1, HIPK2, HIVEP3, HMGA2, HMGXB3, HNRNPL, HOXB13, HPS5, HSP90AB1, HSPA12A, HSPBAP1, IFIT1, IFITM10, IFNAR1, IGF2BP1, IGF2R, IL13RA1, IL16, IL18BP, IL5RA, IL6ST, ILF2, ILF3, ILRUN, ING2, ING3, INO80, INPP5A, INTS6, IPO9, IPPK, IQCE, IRF6, IRX2, ITFG1, ITGB1BP2, ITM2C, JMJD7-PLA2G4B, JMY, KAT6A, KATNAL1, KCNJ11, KCNK10, KCNK3, KCNQ4, KCNQ5, KCTD10, KCTD15, KCTD16, KDR, KHNYN, KIAA1549L, KIF1B, KLF12, KLF7, KLF9, KLHDC7B, KLHL18, KLHL21, KLHL3, KLHL4, KLHL6, KPNA3, KRT80, KRTAP10-11, LAMC3, LAYN, LDLRAP1, LIN28A, LMOD1, LNX2, LOXL3, LPCAT1, LPP, LRRC58, LRRC8A, LRRFIP1, LRRK1, LRTM2, LUC7L3, LYNX1, LZIC, MAML1, MAP2K7, MAP3K8, MAP3K9, MAP4, MAP4K4, MAPK13, MAPK8, MAPT, MATR3, MAU2, MBNL1, MCFD2, MDGA1, MECP2, MED8, MEGF9, MEIS1, MFSD1, MFSD6, MGLL, MGMT, MICAL2, MIDEAS, MKNK1, MKNK2, MLC1, MLEC, MMAB, MPV17L2, MR1, MRAS, MRFAP1, MSL1, MTF2, MTMR1, MTMR3, MTMR6, MTSS1, MVB12B, MYF6, MYH9, MYRF, N4BP2L1, NAA50, NCDN, NCOA5, NDST1, NDUFA7, NDUFB4, NEK9, NEURL1B, NF1, NFASC, NFAT5, NFATC3, NFE2L1, NHLH1, NHLH2, NKAIN1, NKAPL, NKTR, NLN, NME6, NOVA1, NR4A3, NR6A1, NSL1, NSUN4, NT5C1B-RDH14, NTRK2, NUDC, NUDT2, NXF1, NXPH3, OASL, ODC1, ODF2, OR12D3, ORC5, OSCAR, OXR1, P4HA1, PACS1, PAG1, PALD1, PANK2, PAQR4, PARVB, PAX5, PBX1, PCDH19, PCM1, PDE7A, PDHB, PDPN, PDPR, PDXK, PEAK1, PEX5L, PGAP1, PHF19, PIAS4, PIGH, PIK3AP1, PIK3CA, PIK3CG, PIM3, PLA2G5, PLA2R1, PLCH2, PLEKHA3, PLEKHA6, PLEKHG4B, PLXNA4, PMAIP1, POFUT1, POLA2, POM121, POMT2, PPFIBP1, PPM1F, PPP1R16B, PPP4R1, PRDM15, PRKACB, PRKCSH, PRND, PRPF38A, PRR5L, PRRC2B, PRRX1, PRTFDC1, PSD3, PTBP1, PTCH1, PTPN11, PTPN14, PURB, QKI, RAB11A, RAB11FIP3, RAB11FIP4, RAB15, RAB3B, RAB6B, RAB7A, RAD54L2, RAP1GDS1, RAPGEF1, RAPGEFL1, RASSF1, RASSF4, RAVER1, RBBP8NL, RBP1, RBPJ, RCBTB1, REEP5, RETSAT, RFX7, RHOBTB2, RILPL1, RNF152, RNF157, RNF167, RNF169, RNF170, RNF20, RNF24, RPS6KA6, RRP1B, RSAD1, RSAD2, RTN4RL1, RUNX1T1, SAP30BP, SBSPON, SCG3, SCML4, SCOC, SEC14L2, SEC22C, SEMA3A, SEMA4F, SEPHS1, SERTAD2, SERTAD4, SEZ6, SGCD, SH3BP2, SH3D19, SH3PXD2A, SH3TC2, SHE, SHROOM3, SIDT2, SIX1, SKP1, SLAMF6, SLAMF8, SLC10A7, SLC16A2, SLC1A2, SLC24A4, SLC25A10, SLC25A24, SLC43A2, SLC46A1, SLC4A4, SLC6A14, SLC6A17, SLC6A6, SLC9A4, SLC9A5, SMAD1, SMAP1, SMARCD1, SMO, SMURF1, SNAP23, SNRNP25, SNX8, SORT1, SOX12, SPANXN1, SPATA2, SPATA2L, SPATA6, SPDYE1, SPDYE3, SPOCK2, SPTSSB, SRSF6, SSU72, ST3GAL4, ST6GAL1, ST6GALNAC3, STAT3, STAT5B, STK16, STK35, STMN4, STX12, STXBP1, SULF2, SV2C, SYNDIG1L, SYNPO2, SZRD1, SZT2, TADA1, TAF9B, TAOK1, TBC1D13, TBC1D16, TBC1D2B, TBCK, TECPR2, TENM2, TET3, TFAM, TFCP2L1, TFDP2, TGFA, TGFBR2, TGM2, TGS1, THEM4, THUMPD3, TM9SF4, TMEM117, TMEM127, TMEM132B, TMEM132D, TMEM154, TMEM178B, TMEM192, TMEM231, TMEM245, TMEM25, TMEM47, TMEM72, TMEM86A, TMTC1, TMUB2, TNNI1, TNRC6B, TNS1, TPCN1, TPGS2, TPM4, TPO, TRAIP, TRAM2, TRIB2, TRIM33, TRIM55, TRIM59, TSPYL1, TTC39C, TTYH3, TXLNA, UBA6, UBE2K, UBE2L3, UBE2R2, UBE2W, UBTF, UBXN4, UBXN7, UCP3, UFM1, ULK1, UNC5C, UNC5D, UPF1, UPF2, URB1, USP35, USP37, USP39, UVRAG, VAV2, VCPIP1, VDAC2, VPS26A, VTCN1, VTI1A, WASF2, WDR81, WDR82, WNT10B, WNT7B, WNT9B, XPO4, XYLT1, YBX3, YPEL1, YPEL3, ZBTB37, ZBTB39, ZBTB7C, ZC2HC1C, ZC3H13, ZC3H7B, ZCCHC17, ZDHHC15, ZDHHC5, ZFAND5, ZFP90, ZFYVE28, ZHX3, ZMAT3, ZNF106, ZNF148, ZNF207, ZNF248, ZNF397, ZNF398, ZNF556, ZNF70, ZNF746, ZNF75A, ZNF827

Column: medi-103-e37813-s010.xlsx-miR-635-170_common_elements_in_TargetScan8_0_and_miRDB
Genes (170): ADD2, ADRA2A, AFTPH, APEX1, ATXN1L, ATXN7, BASP1, BDH2, BICD1, BNC1, C1QTNF5, CACNA1C, CACUL1, CCDC6, CCL20, CD1B, CDK12, CDK6, CHURC1, CMTM6, CNTN2, CNTN4, COA3, COPS7B, CTXN2, CUTC, DCP1A, DCUN1D5, DLG2, DLG4, DOCK3, DRAM2, EDNRB, ELK3, ESYT1, EXOC8, FAM120C, FAM168A, FBXW2, FKBP1B, FLG2, FRMPD4, GAB3, GABBR2, GLUL, GNAL, GPCPD1, GRID2, GSPT1, HDAC7, HDHD2, HMBOX1, HNRNPL, HSD17B4, IGFBP4, INO80D, IPO9, IQSEC2, JAK1, KCNA3, KCNQ3, KIF18A, KIF3C, KIF5C, KIFC1, KLHL32, KSR1, KY, LCE2A, LDB2, LDLRAD3, LRP6, LRRC8A, LRTOMT, LYN, MAK16, MAP3K12, MAVS, MBD2, MCTP2, MDM4, MED9, METTL8, MFRP, MLX, MPPE1, MSI2, MTSS1, NAA15, NAPA, NDRG3, NDUFAF7, NFASC, NIN, NKAIN2, NR6A1, NXF3, OXCT1, P2RX5, P2RY2, PABPC4L, PAFAH1B1, PCDH20, PEX5L, PHF8, PLAGL2, PLD1, PM20D1, PREB, PRIMA1, PTPRM, RAB2B, RAB3B, RAD18, RAP2B, RASA2, RASSF3, RCBTB2, RIT2, RPS6KA3, RUNX2, SASH1, SCUBE3, SDR16C5, SH3PXD2A, SH3TC2, SHISA9, SIDT2, SKI, SLC26A6, SLC30A7, SMDT1, SORBS1, SREK1IP1, SRF, SRP72, SRSF10, SUN2, TAF4B, TCAIM, TF, TIAL1, TJP2, TLR6, TMEM203, TMEM216, TMEM236, TMEM43, TMTC1, TMX4, TNFSF10, TOB1, TOP2A, TREML1, TRMT6, TSHZ3, TSPAN3, TTC16, UBE2D3, VHLL, VMA21, WDFY3, XPO4, XYLB, YTHDC1, ZBTB14, ZCRB1, ZNF138, ZNF764, ZNF783

Column: medi-103-e37813-s012.xlsx-Osteoporosis-related_genes-DKK1
Genes (1076): ABCB1, ABCC6, ABCC9, ABI1, ABO, ACAD8, ACE, ACE2, ACHE, ACKR3, ACP5, ACR, ACTB, ACTG1, ADAMTS2, ADCY10, ADCY5, ADCY6, ADGRF5, ADIPOQ, ADIPOR1, ADM, ADRA1A, ADRA1D, ADRA2B, ADRB1, ADRB2, AEBP1, AGBL2, AGER, AGPAT2, AGRP, AGT, AHR, AHSA1, AHSG, AIMP2, AIP, AKAP11, AKR1A1, AKR1B1, AKR1C4, AKR1D1, AKT1, ALB, ALDH1A1, ALDH2, ALDH7A1, ALOX12, ALOX15, ALPL, ALPP, AMD1, AMFR, AMH, ANGPT1, ANGPTL2, ANGPTL4, ANGPTL7, ANKH, ANKRD11, ANOS1, ANPEP, ANTXR2, ANXA1, ANXA2, APEX1, APLN, APOE, AR, ARCN1, ARHGEF3, ARLN, ARMC5, ARSA, ARTN, ASAH1, ASIC2, ASRGL1, ATG5, ATG7, ATIC, ATP12A, ATP4A, ATP6V1G1, ATP6V1H, ATP7A, ATP7B, ATRNL1, ATXN1, B2M, B3GALT6, B3GAT3, BACH1, BANF1, BAX, BAZ1B, BCAR1, BCHE, BCL2, BDNF, BECN1, BEST1, BGLAP, BGN, BHLHE40, BICD2, BMI1, BMP1, BMP15, BMP2, BMP2K, BMP3, BMP4, BMP7, BMPR1B, BRCA1, BRCC3, BRD2, BRS3, BSCL2, C1QTNF3, C1QTNF4, C3, CA10, CA2, CA8, CACNG1, CALCA, CALCR, CALM1, CAMKK2, CANT1, CAP1, CASP1, CASP3, CASR, CAT, CAV1, CAV3, CAVIN1, CBFB, CBS, CCDC170, CCK, CCL11, CCL2, CCL20, CCL27, CCL4, CCL4L1, CCL4L2, CCN6, CCR2, CCR5, CCT2, CD14, CD34, CD38, CD40, CD44, CD6, CD80, CDC73, CDH1, CDH23, CDK1, CDK9, CDX2, CEACAM1, CER1, CHAD, CHD7, CHST3, CIITA, CILK1, CIT, CLC, CLCF1, CLCN5, CLCN7, CLEC11A, CLIP2, CLOCK, CLU, CNR2, COASY, COL11A1, COL1A1, COL1A2, COL4A4, COL7A1, COL9A1, COL9A3, COMMD3-BMI1, COMP, COMT, COPB2, CPE, CPQ, CPT1A, CRBN, CREB1, CRHR1, CRK, CRP, CRTAP, CRX, CRY2, CSE1L, CSF1, CSF1R, CSF2, CSF3, CST3, CST5, CTC1, CTDP1, CTH, CTHRC1, CTNNB1, CTNND1, CTSB, CTSK, CTSZ, CX3CL1, CX3CR1, CXCL12, CXCL8, CXCR4, CXCR6, CXXC1, CXXC5, CYB5A, CYBB, CYP11A1, CYP11B1, CYP17A1, CYP19A1, CYP1A1, CYP1B1, CYP24A1, CYP27A1, CYP27B1, CYP2B6, CYP2R1, CYP3A4, DAAM2, DBH, DBP, DCAF13, DCAF6, DCDC2, DCTN4, DDIT3, DDOST, DDR2, DECR1, DEPTOR, DGCR2, DHCR7, DHTKD1, DICER1, DKC1, DKK2, DKK4, DLL3, DLX5, DMD, DMRT3, DNASE1L3, DNER, DNM3, DNMT1, DOCK5, DOK6, DOT1L, DPEP1, DPP4, DRAM1, DSPP, DUSP14, DUSP6, EDNRA, EFEMP2, EGFR, EGR3, EHMT1, EIF2AK3, EIF3K, ELAVL2, ELN, ENO1, ENPP1, EPHA2, EPHB2, ERCC6, ESR1, ESR2, ESRRA, ETFA, ETS1, EXT1, EZH2, F10, F2R, FABP3, FABP4, FANCC, FASLG, FASN, FBLN5, FBXW7, FDPS, FES, FGA, FGB, FGF13, FGF17, FGF2, FGF21, FGF23, FGF8, FGFR1, FKBP10, FLCN, FLII, FLNA, FLT3, FNDC1, FOS, FOSB, FOXA1, FOXO1, FOXO3, FRZB, FSHR, FTCDNL1, FTO, FUS, FYN, FZD4, G6PC1, GABPA, GALNS, GALNT3, GALT, GAPDH, GATA4, GBP1, GC, GCG, GCLC, GDF11, GDF2, GFI1, GGCX, GGPS1, GH1, GHR, GJA4, GK, GLB1, GLI2, GLO1, GLP1R, GLS, GNAI2, GNAS, GNE, GNRH1, GNRHR, GOLGA6A, GOLM1, GORAB, GORASP1, GPAA1, GPATCH1, GPBAR1, GPC6, GPD2, GPER1, GPLD1, GPNMB, GPR151, GPR35, GPR39, GPR42, GPR55, GPR87, GPRC6A, GPT, GPX1, GRAP2, GREM1, GREM2, GRN, GSK3B, GSN, GSR, GSTK1, GSTM1, GSTM3, GSTP1, GSTT1, GTF2B, GTF2H1, GTF2I, GTF2IRD1, H4C1, H4C11, H4C12, H4C13, H4C14, H4C15, H4C2, H4C3, H4C4, H4C5, H4C6, H4C8, H4C9, HAMP, HAP1, HBB, HBM, HCAR2, HDAC1, HDAC3, HDAC4, HDAC5, HESX1, HFE, HGF, HIF1A, HIRA, HIVEP3, HJV, HLA-A, HLA-B, HLA-DQA1, HLA-DQB1, HMGA2, HMGCR, HMOX1, HNF1A, HNRNPL, HP, HPGD, HPGDS, HPRT1, HPSE, HS6ST1, HSD11B1, HSD11B2, HSD17B1, HSD17B2, HSD17B4, HSD3B2, HSD3B7, HSP90AA1, HSPB1, HSPB2, HSPB3, HSPD1, HSPG2, IBSP, ICAM1, ID4, IDH2, IDUA, IFIH1, IFIT1, IFIT2, IFITM5, IFNB1, IFNG, IFNGR1, IFRD1, IFT122, IFT43, IFT52, IGF1, IGF1R, IGF2, IGFBP5, IGSF23, IL10, IL11, IL12A, IL12RB1, IL15, IL17A, IL17B, IL17D, IL18BP, IL1A, IL1B, IL1RN, IL20, IL27, IL3, IL32, IL33, IL34, IL36A, IL37, IL6, IL6R, IL6ST, INPP4B, INS, INSL3, IRAK3, IREB2, IRF2, IRF5, IRS1, IRS2, ITGA1, ITGAV, ITGB1, ITGB2, ITLN1, JAG1, JAK1, JAK2, JUN, JUNB, JUND, KAT2A, KAT2B, KAT8, KCNH6, KCNJ8, KCNMA1, KDM1A, KDM4A, KDM4B, KDM5A, KDM6B, KDM7A, KHDRBS1, KISS1, KISS1R, KIT, KL, KLF10, KREMEN2, LAMA3, LAMB3, LAMC2, LBP, LCT, LEP, LEPR, LETM1, LGALS8, LGMN, LGR4, LGR6, LHX4, LIFR, LIMK1, LMNA, LOX, LPAR2, LPAR3, LRP1, LRP2, LRP4, LRP5, LRP6, LRPPRC, LRRK1, LTA, LTB4R, LTF, MAB21L2, MACF1, MAFB, MAGEC3, MALT1, MAP2K7, MAP3K1, MAP9, MAPK1, MAPK14, MAPK3, MAPK7, MAPK8, MARCHF11, MARK3, MAS1, MBL2, MCF2L, MCM6, MECOM, MECP2, MEN1, MEPE, METTL21C, METTL3, MGLL, MGME1, MGP, MIER1, MITF, MLPH, MLXIPL, MMEL1, MMP1, MMP13, MMP14, MMP17, MMP2, MMP3, MMP9, MOK, MRGPRX1, MRGPRX3, MRGPRX4, MRPL49, MRPS22, MSC, MST1, MST1R, MSTN, MT-ATP6, MT1G, MT2A, MTHFR, MTNR1B, MTOR, MUC1, MUC16, MYC, MYDGF, MYOG, NADSYN1, NAMPT, NAT10, NCF1, NDUFAB1, NDUFAF1, NELFA, NELL1, NEO1, NFATC1, NFE2L2, NFKB1, NFKB2, NFKBIA, NGLY1, NHERF1, NHP2, NIPA2, NKRF, NLRP3, NNAT, NOD2, NOG, NOP10, NOS3, NOTCH2, NOX1, NOX4, NPNT, NPPB, NPY, NR0B1, NR1I2, NR3C1, NR4A1, NR5A1, NRIP1, NSD1, NSD2, NSMF, NTRK1, NTS, NUP107, NUP62, OGN, OR2AG1, OSBPL1A, OSCAR, OSTM1, OTX2, OXA1L, OXCT1, OXER1, P2RX7, P4HB, PADI1, PAEP, PAH, PARK7, PARN, PCCA, PCCB, PCK2, PCNA, PCSK7, PDE11A, PDE5A, PDE8B, PDIA2, PDIK1L, PDLIM3, PDLIM4, PERCC1, PEX12, PFN1, PGLS, PHEX, PHF20, PHGDH, PHOSPHO1, PIEZO1, PIGT, PIK3CA, PIK3CB, PIK3CD, PIK3CG, PIP5K1B, PIR, PKM, PKN3, PLCG2, PLEK, PLEKHA1, PLEKHO1, PLG, PLIN2, PLIN4, PLK3, PLOD1, PLOD2, PLS3, PLXNA2, PLXNA3, PMM2, PNP, POF1B, POLD1, POLDIP2, POLG, POLG2, POMC, PON1, POR, POSTN, POU1F1, POU2AF1, PPARA, PPARG, PPARGC1A, PPBP, PPWD1, PRDM2, PRDM5, PRDM6, PRDX3, PRKAA1, PRKAA2, PRKAB1, PRKACA, PRKAR1A, PRKCD, PRL, PRLR, PRMT1, PROK2, PROKR2, PROP1, PSAT1, PSEN1, PSEN2, PSMA2, PSMA5, PSMC3IP, PTCH1, PTEN, PTGER4, PTH, PTH1R, PTHLH, PTK2B, PTMA, PTN, PTPN11, PTPRF, PTRH1, PTX3, PUM1, PYCR1, PYY, QPCT, RAB31, RAB3GAP1, RAB7B, RABGEF1, RAC1, RAC2, RAN, RAP1A, RAPGEF5, RARG, RARRES2, RBBP4, RBP4, RCBTB1, RDX, RECQL4, REL, RELA, REM1, REN, RETN, RFC2, RICTOR, RMND1, RNF19A, ROR2, RORA, RPGR, RPL11, RPL29, RPL31, RPLP0, RPS5, RRM2B, RSPO1, RSPO3, RSU1, RTEL1, RUNX1T1, RUNX2, RUNX3, RXFP2, S100A12, S100A4, S100P, S1PR2, SAA1, SALL1, SALL4, SAMD4A, SATB2, SBDS, SEC14L2, SELENOP, SEM1, SEMA3A, SEMA4D, SEMA6A, SEPTIN4, SERPINA1, SERPINE1, SERPINF1, SET, SETD2, SETD7, SFRP1, SFRP4, SGMS2, SH3PXD2B, SHBG, SIGLEC15, SIRT1, SIRT2, SIRT3, SIRT6, SLC11A2, SLC12A1, SLC12A3, SLC20A1, SLC22A11, SLC25A19, SLC25A20, SLC25A4, SLC26A2, SLC2A1, SLC34A1, SLC37A4, SLC41A1, SLC51A, SLC7A1, SLC7A7, SLCO2A1, SLCO6A1, SLIT2, SLIT3, SLPI, SMAD1, SMAD2, SMAD3, SMAD4, SMAD5, SMAD6, SMAD7, SMAD9, SMARCA1, SMN1, SMN2, SMPD1, SMS, SMUG1, SMURF1, SMURF2, SNCA, SNX10, SOAT1, SOD1, SOD2, SOST, SOX3, SOX4, SOX5, SOX6, SOX9, SP1, SPARC, SPI1, SPIB, SPIDR, SPP1, SPRY1, SPRY4, SPTBN1, SQOR, SQSTM1, SRC, SRM, SRY, SSTR4, ST3GAL4, STARD3, STAT1, STAT3, STING1, STK24, STOM, STRA6, SUFU, SULT2A1, SVIL, SYN2, SYT1, TAC1, TAC3, TACR3, TAT, TBC1D8, TBL2, TCF4, TCF7, TCF7L2, TERF2IP, TERT, TESMIN, TET1, TET2, TFRC, TGFB1, TGFB3, TGFBR1, TGM2, THSD4, THSD7A, THY1, TIMP1, TIMP2, TINF2, TIPE2, TLN1, TLR4, TM7SF2, TMCO1, TMEM135, TMEM165, TMEM64, TMPRSS6, TNF, TNFRSF11A, TNFRSF11B, TNFRSF1A, TNFRSF1B, TNFRSF25, TNFSF11, TNFSF13B, TNFSF15, TNPO3, TOB1, TONSL, TP53, TPH1, TPI1, TPM4, TRAF3, TRAF4, TRAF6, TRIM16, TRIM63, TRIO, TRIP11, TRPS1, TRPV1, TRPV4, TSC22D3, TSLIG1, TSPAN5, TTK, TTN, TTR, TUBA1B, TUBB3, TUG1, TWIST1, TWNK, TXNRD1, U2AF1, UBE2K, UBE2Z, UCN, UGCG, UGT2B17, UMOD, USB1, USE1, USP8, VAMP7, VANGL1, VCAM1, VCL, VDR, VEGFA, VIP, VKORC1, VPS13B, VPS35, VPS53, WDR1, WDR11, WDR19, WDR35, WIF1, WLS, WNK1, WNK4, WNT1, WNT16, WNT3A, WNT5A, WNT5B, WRAP53, WRN, WT1, WWOX, WWP1, WWTR1, XXYLT1, XYLT2, ZBTB20, ZBTB40, ZDHHC13, ZFPM2, ZGLP1, ZMPSTE24, ZNF143, ZNF266, ZNF384, ZNF410, ZNF423, ZNF469

Column: medi-103-e37813-s012.xlsx-hsa-miR-370-45_common_elements_in_hsa-miR-370_and_Osteoporosis
Genes (45): ADCY6, AKR1B1, AMFR, AR, ATP7B, ATXN1, BAZ1B, BICD2, CCDC170, CD40, CHST3, CIT, CRY2, DCDC2, FBLN5, FOXO1, GREM2, HDAC4, HIVEP3, HMGA2, HNRNPL, IFIT1, IL18BP, IL6ST, LRRK1, MAP2K7, MAPK8, MECP2, MGLL, OSCAR, PIK3CA, PIK3CG, PTCH1, PTPN11, RCBTB1, RUNX1T1, SEC14L2, SEMA3A, SMAD1, SMURF1, ST3GAL4, STAT3, TGM2, TPM4, UBE2K

Column: medi-103-e37813-s012.xlsx-hsa-miR-635-9_common_elements_in_hsa-miR-635_and_Osteoporosis
Genes (9): APEX1, CCL20, HNRNPL, HSD17B4, JAK1, LRP6, OXCT1, RUNX2, TOB1
